Gene lists read by software from the paper's tables and supplementary files (Rummagene). Names were converted to human gene symbols, whatever the organism studied; row order is not kept.

Genes (22): ABAT, ATP1A3, CXCL12, FGF2, IGF1, IGF2, JAG1, LINGO1, MAPK1, MBP, MOG, MYT1, NOS1, NOTCH1, NRCAM, NRG1, OLIG2, PGR, PMP2, SCN8A, TCF4, THRB
Column: ABR-10-8.nxml--Gene_name
Caption: 1 SNP could decrease and 22 SNPs could create a novel miRNA target site [**Table 1**]  Predicted single nucleotide polymorphisms and microRNAs analyzed using microRNA target prediction databasesMAPK1FGF2PGROLIG2ABATATP1A3NRG1MBPIGF1JAG1NRCAMNOS1SCN8ACXCL12LINGO1TCF4MYT1IGF2MOGPMP2THRBNOTCH1

Paper: PMC8095259
